Paper: PMC4836301
Gene lists read by software from the paper's tables and supplementary files (Rummagene). Names were converted to human gene symbols, whatever the organism studied; row order is not kept.

Column: srep24666.nxml--Unnamed_0
Caption: **Table 4**  Genes with large probabilities of hypermethylation or hypomethylation in the two pathways in the HG-DCIS studyPr(hypermethylation)GTSE1TSC2Pr(hypomethylation)ADGRB1CASP3CASP9CCND1CCND3CDKN2ATP73mTor pathwayAKT3EIF4E2INSPDPK1PIK3CBPIK3CDPIK3R3PRKCAPRKCBPRKCGRPS6KA1RPS6KA2RPTORSTK11
Genes (30): SLIT2 EFNA2 HRAS MAPK1 SEMA3B PLXNB1 PLXNB3 NTNG2 LRRC4 NFATC2 EPHA1 SEMA6B EFNB1 NGEF UNC5C DCC SEMA4A SEMA3G PAK5 EPHA5 EPHA8 SLIT3 PAK2 LIMK1 SEMA3E UNC5A SEMA4G PPP3R2 NTNG1 ABLIM1

Column: srep24666.nxml--P53_pathway
Genes (23): TP73 CASP9 INS AKT3 CCND1 PDPK1 PIK3R3 RPTOR CDKN2A RPS6KA1 CASP3 GTSE1 CCND3 TSC2 PRKCB PIK3CB ADGRB1 EIF4E2 STK11 PRKCA PIK3CD RPS6KA2 PRKCG
